Paper: PMC3715426
Gene lists read by software from the paper's tables and supplementary files (Rummagene). Names were converted to human gene symbols, whatever the organism studied; row order is not kept.

Column: pgen.1003634.s009.docx-0-Gene
Caption: of the transcript and 23 were predicted to cause nonsense-mediated decay of the transcript (**Table S8**)  SIFT prediction for the effect of Tianjiao1-specific Indels.(DOCX)  Click here for additional data file
Genes (52): ACY3, AGMO, AUTS2, BAZ2A, BEND4, BUB3, CCDC180, CDC25A, CFHR2, DHX9, DMKN, DOK7, DPP4, DSC2, DSPP, DYNC1LI1, FNDC4, GAN, GLE1, GPR39, IFITM2, IGDCC3, INSL4, ITPKA, KDR, KRT19, LRRC8C, MFSD8, MMP16, NCAPG, NEMP2, NF1, NUP214, OR52M1, OR5H15, PATJ, PHF7, PLK4, RC3H2, SECISBP2L, SETX, SHOC1, SLC22A11, SLC7A6, TEN1, TMIE, UBR2, UBXN2A, VSIG10, ZBED11, ZNF469, ZNF737

Column: pgen.1003634.s005.docx-0-Gene
Caption: branch statistic (PBS) and multiple regression analysis (MR) are shown in Tables S3 and **S4**  Top 2% of selection candidate genes identified in the MR analysis in DU Mongolians.(DOCX)  Click here for additional data file
Genes (186): AASDH, ABCA6, ACER3, ADD1, ADPGK, AFF4, AP4E1, ARNT, ART1, ATF7IP2, BANP, BDP1, BICDL1, BIRC6, BLVRA, CAPS2, CCDC15, CCL4, CD46, CDC16, CDRT4, CEP126, CERS5, CLEC2A, CLHC1, CLIP2, CNNM2, CPA4, CPEB1, CPOX, CREM, CSTPP1, CUL2, CXCL1, DEPDC1B, DEPP1, DHCR7, DIO2, DIXDC1, DOCK3, EPB41L5, FBXL4, FDX1, FLYWCH1, FOXJ3, FRRS1, GATAD2A, GBF1, GFPT1, GJB6, GLCCI1, GLCE, GLIPR1L2, GLUL, GOLPH3L, GOLT1A, GOSR2, GP5, GPX3, GRK4, GSTA4, GTF2F2, HAGH, HAUS8, HECTD4, HLA-G, HMHB1, HMSD, HUS1, IFNGR2, IPO7, ITCH, KCTD20, KISS1, KITLG, KLK7, KLK8, KPNA5, LCE1E, LCE1F, LCMT1, LGTN, LMNB1, LPXN, LRP11, MANBAL, MAPKAPK2, MAPKAPK5, MC2R, MCCC2, MDH2, MEIOB, METTL15, MND1, MRNIP, MRTFA, MTMR12, MYH15, MYO18A, NAA25, NDUFS2, NET1, NGDN, NIPAL3, NOP14, NOS2, NR1D2, NR1I3, NSL1, NUP98, NXPE3, OAS3, OPALIN, OR1S1, OR4B1, OR5B3, PBLD, PCNX1, PDS5A, PIWIL3, PMFBP1, POLN, PPP2R1A, PPP3R1, PTGES, RALGAPA1, RBP5, RHBDL3, RNF212, RWDD1, SCRN3, SCUBE3, SETD2, SFSWAP, SIM1, SLC28A2, SLC30A6, SLFN14, SMIM43, SPSB4, SRD5A2, SREBF2, SRSF8, SSTR4, ST3GAL5, STK17A, STPG1, SYBU, SYCE1, TAS2R20, TCL1B, TEDDM1, TFAP2D, TFPI2, THBD, TICRR, TIGD2, TMEM209, TMEM268, TMEM63B, TMEM8B, TUBAL3, TYSND1, U2SURP, UBE2D3, UBE2L6, UMPS, VAMP5, VAMP8, VPS13B, VPS13C, WASL, XRN2, YAF2, ZFC3H1, ZNF143, ZNF148, ZNF345, ZNF37A, ZNF420, ZNF554, ZNF555, ZNF558, ZNF578, ZNF787, ZNF829

Column: pgen.1003634.s008.docx-0-Gene
Caption: 5 stop-gain SNVs, 77 non-synonymous SNVs were predicted to be “Damaging” or “Possibly damaging” (**Table S7**)  SIFT prediction for the effect of Tianjiao1-specific SNVs.(DOCX)  Click here for additional data file
Genes (242): ABCB1, ABCC3, ACAD9, ACAP1, ACCSL, ACP7, ACTBL2, ADGRF3, ADGRL1, ADPRS, AFAP1, AFAP1L1, AFDN, AHCTF1, AHNAK, AHNAK2, AKAP4, ALDH9A1, ANAPC4, ANKH, ANKRD2, ANXA9, APOB, ARAP1, ATF6, ATG12, ATG7, ATP2B2, ATXN2, AUTS2, BANK1, BTN3A1, BUB1B, CACNA1B, CALHM3, CARMIL3, CCDC175, CCDC24, CCDC30, CCDC9B, CD1D, CD22, CDHR1, CDR2, CFAP47, CHD8, CHTF18, CIP2A, CLEC4D, COBL, COMMD2, CPB2, CPNE9, CR2, CRMP1, CUX2, CYP2A6, CYP7A1, DCAF4L2, DMBX1, DNM3, DSTYK, DYNC1H1, DZIP3, EAF2, EFCAB6, ELP2, EP400, EPB41L4A, EPHA7, EPHA8, EPHB6, EPX, FAM149A, FAM149B1, FAM169A, FAM53A, FARP2, FBN1, FCAR, FCGBP, FILIP1, FKBP1A, FLG, FLVCR1, FN1, FNTB, FOLH1, GBF1, GFAP, GJA9, GLI3, GOLGA1, GOLGA6L1, GPR149, GRID1, HAUS3, HBD, HEATR6, HID1, HOXA3, HRNR, HSF5, IGSF22, IKBKE, INPP5B, INTS5, IRAG2, ITSN2, JMJD7, JUP, KATNAL2, KIF17, KIRREL2, KNTC1, LAMA2, LAMB4, LCP2, LIAT1, LRIT2, LY9, LYRM4, MAMDC4, MARCHF4, MCAM, MECOM, MEIS3, MICAL2, MTA2, MTMR3, MUC16, MYH7, MYO16, MYO1F, MYO3B, MYOM1, NAT8, NBEA, NLRP10, NOL10, NOP56, NPBWR2, NQO1, NUF2, NYNRIN, OBSCN, OPRD1, OR5H14, OR5T2, PADI2, PAOX, PAQR4, PARM1, PARPBP, PC, PCDHAC1, PCNX4, PCP2, PDGFRA, PGM3, PHLDB3, PHRF1, PIEZO1, PKN3, PLA2R1, PLD6, PLEKHM2, PLIN3, PLOD2, PLXNA2, PMP22, POLR1B, POU1F1, PRKCH, PRRG3, PSME2, PTGR1, PXYLP1, RAD9A, RADIL, RAPGEF6, RASAL1, RBM19, RBM34, RNF222, SACK1D, SAMD11, SAPCD2, SCLT1, SEMA6A, SGPP2, SH3BP1, SHISA9, SIGLEC6, SIGLEC7, SLC1A2, SLC25A52, SMARCC1, SMC4, SMPD3, SP4, SPHK1, SPNS3, SPTA1, SYTL3, TAF1D, TAF5L, TAS2R10, TCERG1L, TFAP2C, TIGD4, TLN1, TMEFF1, TMEM132C, TMEM230, TMEM86B, TNFRSF12A, TNS3, TOGARAM2, TOPAZ1, TRAPPC14, TRIM35, TRIM56, TRIP6, TTC21A, TUBGCP2, UBE3C, UGGT2, USP32, WDFY1, WDFY3, WNK1, XPOT, ZFC3H1, ZFP28, ZNF114, ZNF208, ZNF45, ZNF540, ZNF687, ZNF717, ZNF735
